Paper: PMC11041029
Gene lists read by software from the paper's tables and supplementary files (Rummagene). Names were converted to human gene symbols, whatever the organism studied; row order is not kept.

Column: 12950_2024_384_MOESM1_ESM.docx-0-Gene
Genes (10): IL6, CASP8, CASP1, NLRP3, RIPK3, HMGB1, IL18, CASP7, CASP3, GAPDH
